Gene lists read by software from the paper's tables and supplementary files (Rummagene). Names were converted to human gene symbols, whatever the organism studied; row order is not kept.

Genes (40): AKAP9, ANK1, APC, ARID1A, ATM, BIRC6, BRCA2, CHD4, CREBBP, CSMD3, CTCF, CUX1, DCC, FAM135B, FAT1, FAT3, FAT4, FBXW7, FGFR2, KMT2A, KMT2C, KMT2D, KRAS, LRP1B, MUC16, MYH11, NBEA, NCOR2, NF1, NSD1, PIK3CA, PIK3R1, POLE, PPP2R1A, PTEN, RNF213, RNF43, TP53, TRRAP, ZFHX3
Column: 41598_2025_29403_MOESM5_ESM.pdf-1-Gene

Genes (8): ATRX, BCOR, BCORL1, CTNNB1, FLNA, IRS4, JAK1, MED12
Column: 41598_2025_29403_MOESM5_ESM.pdf-2-RANBP2

Genes (6): CTCF, FAT3, FAT4, JAK1, POLE, TP53
Column: 41598_2025_29403_MOESM5_ESM.pdf-3-Gene

Genes (6): CTCF, FAT3, FAT4, JAK1, MED12, POLE
Column: 41598_2025_29403_MOESM5_ESM.pdf-4-EA

Genes (15): ARID1A, CHD4, CSMD3, CTCF, CTNNB1, FAT3, FBXW7, KMT2D, KRAS, MUC16, PIK3CA, PIK3R1, PTEN, TP53, ZFHX3
Column: 41598_2025_29403_MOESM5_ESM.pdf-6-Gene

Genes (15): AKAP9, ATM, BCOR, BCORL1, FAT1, FAT4, JAK1, KMT2C, LRP1B, MED12, NBEA, NF1, NSD1, RNF43, TRRAP
Column: 41598_2025_29403_MOESM5_ESM.pdf-6-Gene_1

Genes (17): AKAP9, ATM, BCOR, BCORL1, CUX1, FAT1, FAT4, JAK1, KMT2C, LRP1B, MED12, NBEA, NF1, NSD1, PPP2R1A, RNF43, TRRAP
Column: 41598_2025_29403_MOESM5_ESM.pdf-7-FAT4

Genes (16): APC, ATRX, BIRC6, BRCA2, CACNA1D, CREBBP, DCC, FAM135B, FGFR2, FLNA, KMT2A, NCOR2, POLE, PPP2R1A, RANBP2, RNF213
Column: 41598_2025_29403_MOESM5_ESM.pdf-7-PPP2R1A

Paper: PMC12722313
